Paper: PMC9860495
Gene lists read by software from the paper's tables and supplementary files (Rummagene). Names were converted to human gene symbols, whatever the organism studied; row order is not kept.

Column: main.nxml--Name
Caption: s and 60 °C (1 min). The primers for real-time RT–PCR are displayed in **Table 2**  The primers for qRT–PCRIL-6IL-8CYR61Activin A6CkineEG-VEGFFGF10GHBTCFGFR1FGFR2
Genes (7): BTC, CCN1, FGF10, FGFR1, FGFR2, IL6, PROK1
